Paper: PMC10567552
Gene lists read by software from the paper's tables and supplementary files (Rummagene). Names were converted to human gene symbols, whatever the organism studied; row order is not kept.

Column: 41556_2023_1224_MOESM2_ESM.xlsx-Table_3-Table_3_Primers_for_RT-qPCR
Caption: with tdTomato or mVenus and Rox–PGK–PuroΔtk–Rox were cloned into modified NANOS3–tdTomato targeting vector containing MC**1**  (1) Oligos. (2) DNA cloning primers for luciferase assay. (3) Primers for RT–qPCR. (4) Primers for genomic DNA qPCR. (5) Antibodies for immunofluorescence. (6) Antibodies for western blot. (7) Summary statistics from Cell Ranger for scRNA-seq. (8) Total reads number and conversion rate for CAPS+ and TAPSβ whole-genome sequencing
Genes (20): CD38, CDH5, DAZL, DMRT1, DNMT1, DNMT3A, DNMT3B, GAPDH, NANOG, NANOS3, PIWIL1, PIWIL2, POU5F1, PRAME, PRDM1, RPLP0, SOX17, TET1, TET2, TET3

Column: 41556_2023_1224_MOESM2_ESM.xlsx-Table_5-Table_5_Antibodies_for_immunofluorescence
Genes (10): DAZL, DDX4, DMRT1, DNMT3B, POU5F1, SOX17, SOX9, SUSD2, TFAP2C, TFCP2L1

Column: 41556_2023_1224_MOESM3_ESM.xlsx-Fig1E-genes; 41556_2023_1224_MOESM9_ESM.xlsx-EDFig1f-genes
Caption: **Source data**  Statistical source data
Genes (6): CD38, CDH5, DMRT1, NANOS3, PRDM1, SOX17

Column: 41556_2023_1224_MOESM5_ESM.xlsx-Fig3C-genes
Caption: **Source data**  Statistical source data
Genes (16): DAZL, DMRT1, DNMT1, DNMT3A, DNMT3B, NANOG, NANOS3, PIWIL1, PIWIL2, POU5F1, PRAME, PRDM1, SOX17, TET1, TET2, TET3

Column: 41556_2023_1224_MOESM10_ESM.xlsx-FigS3I-gene
Caption: **Source data**  Statistical source data
Genes (15): DAZL, DMRT1, DNMT1, DNMT3A, DNMT3B, NANOG, NANOS3, PIWIL1, PIWIL2, POU5F1, PRDM1, SOX17, TET1, TET2, TET3

Column: 41556_2023_1224_MOESM4_ESM.xlsx-Fig2E-Unnamed_0
Caption: **Source data**  Statistical source data
Genes (6): CDH5, DAZL, DMRT1, NANOS3, PRDM1, SOX17

Column: 41556_2023_1224_MOESM4_ESM.xlsx-Fig2F-Unnamed_0
Caption: **Source data**  Statistical source data
Genes (6): ACVR1, ACVR1B, ACVR1C, ACVR2A, ACVR2B, INHBA

Column: 41556_2023_1224_MOESM4_ESM.xlsx-Fig2G-Unnamed_0
Caption: **Source data**  Statistical source data
Genes (16): ALDH1A1, ALDH1A2, ALDH1A3, CYP26A1, CYP26B1, FABP5, RARA, RARB, RARG, RDH10, RDH11, RDH13, RXRA, RXRB, RXRG, STRA6
